Paper: PMC13520241
Source: Rummagene, which extracts columns of genes from supplementary tables. Genes are given as human symbols even where the study used another organism, and not in the table's order.

Column: 12951_2026_4682_MOESM1_ESM.docx-0-Target_genes
Genes (5): ELANE, GAPDH, IL6, MPO, PADI4
